Gene lists read by software from the paper's tables and supplementary files (Rummagene). Names were converted to human gene symbols, whatever the organism studied; row order is not kept.

Genes (18): C1QA ASNS DHCR7 SQLE WASHC2C IVD MSMO1 LY96 SRSF5 ELOVL2 NSDHL PER2 DHCR24 IARS1 CARD9 TLR4 SRSF4 HMGCR
Column: animals-15-03241.nxml-Table_1-Gene

Paper: PMC12649623
